Paper: PMC4619381
Source: Rummagene, which extracts columns of genes from supplementary tables. Genes are given as human symbols even where the study used another organism, and not in the table's order.

Column: 12885_2015_Article_1810.nxml--Gene_symbol
Caption: revealed that the majority of genes showed different expression for the M2vsM3 and M1vsM3 (8**4**)  List of genes differentiated between pilocytic astrocytomas of three different locationsIRX2PAX3SIX6LHX2GPR98RNF182IRX5TMEM30BIRX1CNTN1SUSD5FOXG1SLIT1CRNDEFAM89ACNTN3SIX1SIX3ARXHKDC1NGFR
Genes (20): ADGRV1 ARX CDC50B CNTN1 CNTN3 FAM89A FOXG1 HKDC1 IRX1 IRX2 IRX5 LHX2 NGFR PAX3 RNF182 SIX1 SIX3 SIX6 SLIT1 SUSD5
